Paper: PMC2763129
Source: Rummagene, which extracts columns of genes from supplementary tables. Genes are given as human symbols even where the study used another organism, and not in the table's order.

Column: dep262.nxml--gene
Caption: The primer sequences and conditions of the PCRs (35 cycles) are described in Table **II**  The primer sequences and conditions of the PCRs for the gene expression studiesNANOGPOU5F1HPRTREX-1SOX-2LIN 28NPM1GDF3DNMT3BAFP
Genes (8): AFP, DNMT3B, GDF3, HPRT1, NANOG, NPM1, POU5F1, ZFP42
